Gene lists read by software from the paper's tables and supplementary files (Rummagene). Names were converted to human gene symbols, whatever the organism studied; row order is not kept.

Genes (6): TBK1, ATF4, USP30, TH, MFN2, AMBRA1
Column: fnmol-17-1359294.nxml-TABLE_1-Gene_name

Paper: PMC11066238
